Paper: PMC8565412
Source: Rummagene, which extracts columns of genes from supplementary tables. Genes are given as human symbols even where the study used another organism, and not in the table's order.

Column: JDI-12-2089-s001.doc-1-Unnamed_0
Caption: FH of diabetes and diabetes measurements were included in the study (flowchart see Figure **S1**)  Table S1 | Information and effect of each individual single‐nucleotide polymorphism associated with diabetes Figure S1 | Flowchart of the study participants Figure S2 | Attributable risk% for diabetes attributable to the genetic risk score and family history of diabetes in participants from two communities  Click here for additional data file
Genes (24): SLC30A8, DGKB, PTPRD, FTO, KCNJ11, KCNQ1, SPRY2, IRS1, SRR, GLIS3, ZFAND3, GCKR, UBE2E2, PSMD6, PROX1, IGF2BP2, ARAP1, PPARG, TCF7L2, TP53INP1, CDKAL1, MAEA, JAZF1, PEPD
